Paper: PMC12768487
Source: Rummagene, which extracts columns of genes from supplementary tables. Genes are given as human symbols even where the study used another organism, and not in the table's order.

Column: NIHMS2129409-supplement-2.xlsx-shared_DEGs_siSOD2_2D_3D-Downregulated_genes_following_siSOD2
Genes (391): AATF, ABCB10, ABCC4, ACSL1, ACTB, ACTR1A, ADAM19, ADAMTS1, ADAMTS6, ADARB1, ADGRL3, AEN, AFF4, AK4, AKAP12, ALDH1B1, ANKRD18A, AP1M1, AP3D1, APCDD1L, ARAF, AREG, ARHGAP19, ARHGAP22, ARHGAP35, ARHGEF39, ARL4C, ARL6IP6, ARSJ, ASCC2, ASXL2, ATXN1L, B3GALT5, B4GALT6, BAIAP2L2, BASP1, BCL2L1, BCS1L, BEND3, BICD1, BMAL2, BMP4, BPTF, BRD3OS, C11orf24, C1orf198, CACTIN, CAND2, CAPRIN1, CARD10, CCDC43, CCDC9B, CCND1, CCNJL, CD44, CD59, CDC25A, CDC42EP1, CDC50A, CDC6, CDCA7, CDH4, CENPP, CHAF1B, CHAMP1, CHRAC1, CLSPN, CNIH3, COL8A1, COTL1, CPD, CPED1, CSK, CSNK1G2, CTPS2, DAP, DARS2, DBN1, DCLRE1B, DHX33, DLX1, DMWD, DNM2, DNMBP, DONSON, DPP9, DROSHA, DSP, DUSP18, DUSP3, DYNLL2, EFNB2, EIF3B, EIF4E, EIF6, ELF4, ELK3, ELOA, EMB, EME1, ENAH, ENG, ENO2, ERLIN1, ETV1, ETV4, EVA1C, F2R, FAF2, FAM168B, FAM222A, FANCF, FBLIM1, FBXO33, FERMT1, FHL3, FMR1, FN3KRP, FNBP1L, FOSL1, FOXD1, FOXK2, FOXO3, FRMD4A, FSAF1, FUCA2, GAB1, GALNT10, GFPT1, GINM1, GINS2, GINS3, GNA12, GPAT3, GPR176, GPR180, GPRIN1, GRK5, GSK3A, GTPBP6, HCN2, HECTD3, HIP1, HMGA2, HOXB2, HR, ICE1, IL17RD, INPP5F, IPO8, IQANK1, IQSEC1, ITGA6, ITGB5, KCNJ2, KDELR2, KHSRP, KIAA1549L, KIF13A, KIF26B, KIF5C, KIFBP, KLHL21, KLHL29, KRAS, L3MBTL4, LARP4B, LCTL, LHFPL6, LIF, LOXL1, LRRC20, LRRC8C, LRRN4, LSM14B, LTBP2, LYRM7, LZTS3, MACF1, MAML1, MAN1A2, MAP2, MAPK1, MBNL3, MCAM, MCM10, MCM4, MCM7, MDC1, MED29, MEX3C, MGAT5, MGLL, MICALL1, MINDY3, MLPH, MLXIP, MMACHC, MMS22L, MPP2, MPP3, MRPS17, MSI1, MSRB3, MTHFD1L, MTMR1, MVB12B, MYADM, MYCN, MYEOV, MYO19, N4BP1, NCK2, NCOR2, NEMP1, NETO2, NFATC1, NFATC2IP, NFIA, NFIC, NOG, NOLC1, NRM, NTNG1, NUFIP2, NXT2, OPA3, OSBP, OSBPL10, PAQR4, PARG, PARN, PAX8, PCDHGB5, PDE7A, PDLIM7, PHACTR4, PIAS2, PID1, PIK3AP1, PIK3CG, PIP5K1C, PKIA, PKN3, PKP4, PLD5, PLPP6, PMEPA1, POGK, POLB, POM121C, PPIL2, PPP1R18, PRDM11, PRDM2, PREP, PRKAR2B, PRKCA, PRNP, PROSER1, PRR7, PSMC3IP, PSMD3, PTP4A2, PTPN9, PUS1, PXN, R3HDM1, RAB11FIP5, RAB29, RAB3GAP2, RAB5C, RAB8A, RAF1, RASA3, RBPJ, RBSN, RCOR1, REV3L, RIMS1, RMI2, RNF25, RNF39, RNPS1, ROCK2, RPAP1, RPRD1B, RUBCN, RUNX1, S1PR1, SAMD15, SAR1A, SDC1, SELENOI, SF3B4, SFT2D2, SGK1, SH3PXD2B, SH3TC2, SIRPA, SLC20A1, SLC25A1, SLC25A12, SLC25A25, SLC25A30, SLC25A44, SLC29A1, SLC35F3, SLC38A7, SLC39A10, SLC43A3, SLC8A1, SLF2, SMG9, SNX19, SNX30, SOX9, SPATA13, SPPL2A, SPRED2, SPRY4, SRGAP1, STK4, STX1A, SYT13, TAF6, TBC1D24, TBC1D2B, TBX3, TCERG1, TCF20, TECPR2, TERF2, TEX2, TGM2, THSD4, TIPE1, TLCD3A, TMED8, TMEM158, TMEM200A, TMEM201, TMEM214, TMEM63A, TNFAIP3, TNPO2, TOR1B, TP73, TPM4, TRAK2, TRAM2, TRIB2, TRIM25, TRIM35, TRIM44, TRNP1, TSPAN12, TTC7B, TTF2, TTPAL, TUBA1C, TUG1, TXLNA, TYMS, UBAP2, UBASH3B, UBE2G2, UBIAD1, UHRF1, UPF1, UPK1B, USP22, UVSSA, VIM, VPS18, WDR81, WNT10B, WWTR1, XDH, XYLB, YLPM1, YWHAB, ZBTB10, ZCCHC24, ZDHHC7, ZFP64, ZIC2, ZNF691, ZNF710, ZNF853, ZWILCH

Column: NIHMS2129409-supplement-2.xlsx-shared_DEGs_siSOD2_2D_3D-Unnamed_1
Genes (146): AAAS, ABI2, AGPS, ALG10B, ALG3, ANAPC13, ANTXR2, AP4S1, ARPC2, ASB7, ATP6V1H, BCL2L12, BCL7A, BSG, BTBD2, BTG2, C5orf24, C6orf120, CACNA2D1, CALU, CAND1, CANX, CAPZB, CASKIN2, CD109, CHPF, CHUK, CKAP2, DAB2, DCBLD2, DPF2, DPYSL2, DTL, DUSP7, ECE1, EIF4G2, ERGIC1, EXT1, F8A1, FEN1, FITM2, FNIP2, FSTL1, GALE, GNPDA1, GOLGA7, H3C10, HDAC3, HPCAL1, HSPE1, ICMT, IER5, IFNAR1, JMJD8, LASP1, LDHB, LMAN2L, LMLN, LMNB1, LRATD2, LSG1, MANSC1, MAP4K2, MARCKSL1, MCM2, MCM5, MEST, MMD, MMP2, MPRIP, MRPL4, MT2A, MYBL2, NFKB1, NLN, NONO, NR1H2, NUDT19, OAT, PCGF2, PCNA, PGD, PGK1, PHF13, PHF20, PI4KB, PKD2, PLAGL2, PLPP2, PPIB, PPP1CC, PPP2CB, PPP6R1, PREX1, PRKX, PTMA, PTTG1IP, RAB35, RAB38, RAD23B, RAE1, RCAN3, RIN2, RIN3, RNF34, RRAGC, RSF1, RTF2, RUSF1, SACK1D, SACM1L, SCARF2, SEC23IP, SEC61A1, SERTAD3, SERTAD4, SFXN1, SLC25A43, SLC35A4, SLC9A6, SMPD4, SOD2, SPG21, SPOPL, SS18, STEAP3, TCTN2, TGFB1I1, TGFBI, TGOLN2, TMEM184B, TMEM245, TMEM248, TOR1A, TP53, TP53BP2, TWF1, TXNDC5, UBR7, UNG, WASHC3, WBP11, WBP1L, YWHAQ, ZNF365, ZNF664

Column: NIHMS2129409-supplement-2.xlsx-shared_DEGs_siSOD2_2D_3D-Unnamed_2
Genes (225): A4GALT, AASDHPPT, ABT1, ACP6, AGFG2, ALPK3, ANK1, ANKRD13A, APOBEC3C, APOBEC3G, AQP3, ARHGEF3, ATF2, AVPR2, BAG4, BCL3, BET1, BID, BIK, C1R, CALHM2, CALHM3, CCDC28A, CCS, CDC42SE2, CDK2, CES2, CHD4, CLCF1, CLIP3, CLK1, COLQ, CPPED1, CPT2, CRABP2, CRACDL, CRLS1, CTF1, CXCL8, CYB561A3, DAAM1, DBF4, DHRS3, DISC1, DNASE1L1, DOK7, DUSP2, DYM, EEF1A2, EFNB1, EHF, ELF1, ENPP4, EPHX4, EPS8, ERCC5, ERICH5, EXTL2, F8A2, FAM131B, FAM20C, FAM229A, FCGRT, FCHO2, FCRLB, FGFR3, FOXO1, FST, FTL, FZD2, GHDC, GIMAP2, GM2A, GMFB, H1-0, HJURP, HLA-DMA, HSP90B1, HTATIP2, ID1, ID2, ID3, ID4, IER3, IGFBP6, IKBKE, INPP5D, IP6K2, ITGB2, JAK1, JUNB, KCNK6, KDM3A, KIF11, KLK7, LDAF1, LFNG, LGALS7B, LGMN, LHFPL2, LITAF, LMO4, LRRC61, LRRCC1, LSM3, LURAP1L, LY6D, LYNX1, MED16, MED21, MED28, MIMS2, MMP13, MRC2, MSRB1, MT1E, MT1F, MXD4, NAB1, NCOA4, NFKBIA, NFYB, NLRP7, NUPR1, OSBPL5, OSER1, OVOL1, PADI3, PANX2, PAQR8, PBX1, PEX10, PGCKA1, PHGDH, PHLPP1, PIK3C3, PLA2G7, PLCB2, PLSCR4, PNRC1, POLD1, PRDM1, PROCR, PRP4K, PRR29, PRSS16, PRSS33, PTCHD4, PTMS, PYGB, QPCT, RAB3GAP1, RAD51B, RAD9A, RAPGEF3, RASL11A, RCBTB2, RDH10, RETREG2, RGCC, RNASEL, RNPEPL1, RORC, RPF1, S100A6, SDCBP, SELENON, SERPINA5, SERPING1, SHF, SHKBP1, SLC12A3, SLC28A1, SLC29A3, SLC37A2, SLC47A2, SLC4A11, SLC7A5, SMAD6, SMAD9, SMC2, SMIM14, SNAI1, SNRPB, SPATA20, SPC25, SPCS3, SPECC1, SRP9, SRRM3, SRSF3, SSH3, SSRP1, ST13, STAC3, STRIP2, SV2A, TACSTD2, TAF8, TBC1D10C, TBC1D22A, TCF25, TFEB, THRA, TIMP1, TIPRL, TLE1, TMEM154, TMEM216, TMEM92, TNC, TPBG, TSC22D3, UNC13D, VGLL4, VNN1, VNN2, VTCN1, WDR45, WDR86, WFDC2, ZHX2, ZNF503, ZNF548, ZSWIM1

Column: NIHMS2129409-supplement-2.xlsx-shared_DEGs_siSOD2_2D_3D-Upregulated_genes_following_siSOD2
Genes (280): ABHD4, ACADM, ACBD5, ACTR6, ACVR2B, ADGRG6, ADI1, ADIPOR1, ADM, AJUBA, AKAP9, ALDH3A2, ALG6, ALS2, ANKRD13C, ANKRD33B, ANKRD46, ANP32E, ARL6IP1, ARL6IP5, ARRDC3, ATF4, ATP10D, ATP11B, ATP13A3, ATP8B1, AUH, B4GALT3, B4GALT5, BCL2L11, BCL2L13, BDNF, BIRC3, BPNT1, BRWD3, BTN2A1, CA2, CACUL1, CARNMT1, CCDC186, CD55, CDK15, CDKN1B, CEBPD, CLDN12, CNEP1R1, CNOT8, COQ10B, COQ5, CTDSP2, CTH, CUTA, CYRIA, DBI, DCAF12, DCAF6, DCP1A, DCP2, DDX60, DENND6A, DERA, DIP2B, DNAJB4, DNAJB9, DNAJC6, DRAM1, DUSP10, EBP, EDEM1, EDEM3, EFNA1, EIF2S2, ELOVL5, ENPP5, EPB41, EPHA4, ERMARD, ERP27, EVA1A, FAM135A, FAT4, FECH, FHIP2A, FKBP14, FRS2, GBP2, GBP3, GFM2, GPX4, GPX8, H2AC25, H2BC5, HACD2, HIBADH, HIPK3, HMGCR, HMGCS1, HPS5, IDI1, IGF2BP3, IKZF2, IL6, INSIG1, IRF1, JADE2, JDP2, KALRN, KBTBD3, KCNK1, KCTD20, KDM5A, KIAA1328, KIF3A, KLHL28, KPNA5, LCOR, LRRC1, LTB, MAPK8, MFAP1, MFF, MGAT4A, MINDY2, MORC3, MORF4L1, MOSPD2, MPZL2, MPZL3, MRPL33, MRPL34, MSMO1, MTF2, MTM1, MTUS1, MYL6, MYO9A, NANOS1, NAT1, NBEAL1, NCOA3, NDUFA12, NDUFA2, NDUFB5, NECAP1, NEDD8, NFE2L2, NFKBIA, NHLRC3, NINJ1, NMI, NR3C1, NRBP1, NUAK2, NUDT12, OGFRL1, OMA1, OSBPL11, PARD6B, PARP14, PDHB, PDIK1L, PEX13, PEX19, PGM2, PIM1, PIM3, PIP5K1A, PJA2, PKP2, PLAC8, PLEKHA2, PLEKHA3, PLEKHA8, PLK2, PORCN, PPIP5K2, PPP1R15B, PPP1R3B, PPP2R1B, PRDX6, PRELID2, PSD3, PSMB2, PSMD4, PSPC1, RAB11FIP1, RALGPS2, RASA2, RBFOX2, RBM11, RBMS1, RFX3, RHPN2, RIC1, RIGI, RIT1, RMND5A, RNF141, RNF185, RNF41, RYK, S100PBP, SAMD8, SAMD9L, SC5D, SCAND1, SCYL3, SECISBP2L, SELENOK, SERF2, SH2D4A, SHPRH, SLC30A7, SLC35A1, SLC35B3, SLC35D1, SLC39A9, SNIP1, SOCS5, SOWAHC, SP6, SPAG7, SPART, SQLE, SQSTM1, SS18L1, ST3GAL4, STAT1, STK38L, SYNGR2, TANK, TAX1BP1, TBC1D22B, TBCEL, TBPL1, TDG, TET2, THOC2, TM2D3, TM4SF1, TMEM106B, TMEM141, TMEM170B, TMF1, TNKS2, TOR1AIP2, TRAF4, TRIM16, TRIM23, TRIM37, TRIM6, TSPAN2, TTC39B, TUBE1, TXNIP, UBAC2, UBE2D1, UBE3B, UBN2, UBR2, UGCG, UNKL, USP47, UTRN, WASHC4, XRN1, ZBTB41, ZBTB5, ZDBF2, ZFP37, ZMYM1, ZMYM2, ZNF286A, ZNF292, ZNF436, ZNF597, ZNF862, ZNF91, ZNRF2, ZSCAN31

Column: NIHMS2129409-supplement-2.xlsx-shared_DEGs_siSOD2_2D_3D-Unnamed_5
Genes (43): ANKRD22, ATP6V1A, B3GALNT2, BLTP3B, BRWD1, CCBE1, CEMIP2, DDX60L, EDN2, EXPH5, F11R, F3, FIGN, GBP1, GSR, HYCC2, LACTB, LIMCH1, NCEH1, OSTM1, P2RY6, PHETA1, POGLUT3, PPM1H, PPT2, PSKH1, SCML1, SLC17A5, SLC22A5, SLC40A1, SLC9A2, SMIM13, SPAG9, SPTSSB, STRADB, TAP1, TMCC1, TMED4, TMEM144, TUFT1, VPS26C, WEE1, ZNF165

Column: NIHMS2129409-supplement-2.xlsx-shared_DEGs_siSOD2_2D_3D-Unnamed_6
Genes (171): ABCA2, ABCC5, ABCG2, ACO2, ADGRB2, AGTPBP1, ANKRD40, AP1S3, AP2B1, B3GAT3, B4GALT4, BAK1, BCAT2, BPNT2, BTBD3, C1QTNF6, C5orf15, CAB39L, CBFA2T2, CBX6, CCDC50, CCDC88C, CD274, CDC14A, CEP250, CLCN5, CLIP1, CLN8, CMTM4, CNKSR3, COA7, COBL, COL18A1, COL4A1, COPS7A, CPT1A, CRIM1, CYB5R1, DCAF10, DCAKD, DDAH1, DDHD1, DDHD2, DOP1B, DZIP3, EFEMP1, ENC1, ESRP2, EXOC6B, FAM20B, FAM219B, FASN, FGD4, FRAS1, FSTL3, GDE1, GDI1, GIGYF2, GOLGA3, GRB14, GTPBP4, GUCY1A1, HABP4, HBEGF, HES4, HSPB8, JRK, KCNC3, KCNH7, KHNYN, KLC1, KLHL36, LAMB1, LAMC1, LIPH, LRRFIP2, LRRK1, LSS, LYPD3, LYPD6, MAMLD1, MAP1B, MAP3K14, MARVELD2, MCRIP1, MTAP, MYO5B, MYORG, NABP1, NADK, NAV3, NBPF15, NECTIN2, NFE2L1, NID1, NRCAM, ODC1, OPRL1, OTUD3, P2RY2, P3H2, PABPC4, PDE4DIP, PDP2, PEG10, PFKP, PLCXD2, PLEKHG6, PLXNA3, PMS2, POFUT1, POMGNT1, PPFIBP2, PPME1, PRMT7, PRSS27, PTPDC1, RAD54L2, RALBP1, RASEF, RFK, RHOBTB2, RHOV, RMDN3, RNH1, RPS6KA2, RRS1, RUFY2, SBK3, SERPINE1, SGPL1, SKP2, SLC20A2, SLC29A2, SLC35G2, SLC37A1, SLC39A2, SLC41A1, SLC5A6, SLC7A6, SNX8, SPINT1, SPTBN1, SPTBN2, SRD5A1, TAF15, TAGLN, TGFB2, TINAGL1, TLE3, TMBIM1, TMEM106A, TMEM184A, TMEM64, TNFRSF10D, TPM1, TRAF5, TRIM58, TTC19, USP31, USP37, VWA1, WDR45B, WDR5, WNK3, WWC2, YARS1, ZKSCAN1, ZNF347, ZNF462, ZNHIT6

Column: NIHMS2129409-supplement-2.xlsx-shared_DEGs_siSIRT3_2D_3D-Downregulated_genes_following_siSIRT3
Genes (52): ABL1, AIF1L, ATP6V1B2, CALU, CHST10, CSNK1G2, CTBP2, DDX31, DHX33, DPH2, DTNB, DYNLL2, ELF4, EPHA2, FAR2, FN3KRP, FOXO3, GCH1, GMCL1, GNA13, GOLIM4, GPHRB, KCTD10, KPNB1, LATS1, LRCH3, LRFN4, MAP3K3, MGAT4B, MPRIP, MYO1D, NACC1, NSUN2, PITPNA, PITPNC1, PPP2R1B, PREP, RAD54L2, RANBP10, RASL10B, SACM1L, SLC12A2, SMARCD1, STK35, SUCO, SYDE1, TMEM164, TRAM2, TUT4, TWSG1, YTHDF1, ZNF488

Column: NIHMS2129409-supplement-2.xlsx-shared_DEGs_siSIRT3_2D_3D-Unnamed_1
Genes (14): ANP32B, CALM3, EPB41, FBXO34, GGNBP2, GNAI2, METTL16, NAP1L5, NDUFS3, SIRT3, SPPL3, STRADB, VAMP7, ZNF395

Column: NIHMS2129409-supplement-2.xlsx-shared_DEGs_siSIRT3_2D_3D-Unnamed_2
Genes (11): BTN3A2, CCDC80, CMTM7, DGKZ, HLA-F, PER2, PTCHD4, RNPEPL1, RTKN2, TMEM130, TMEM71

Column: NIHMS2129409-supplement-2.xlsx-shared_DEGs_siSIRT3_2D_3D-Upregulated_genes_following_siSIRT3
Genes (8): AHNAK2, AMMECR1, AVL9, FHIP2A, MEST, NHLRC3, SEMA3A, TSPAN2

Column: NIHMS2129409-supplement-2.xlsx-shared_DEGs_siSIRT3_2D_3D-Unnamed_6
Genes (23): ABCG2, ALDH3B2, ALG12, ATP2B1, BTBD3, COL12A1, DUSP5, ITGB6, LIMCH1, MATCAP2, MGAT5B, MYO1E, P2RY2, PDP2, RAB15, RHOV, SEC24A, SGPL1, SLC39A10, SMOX, SPTBN1, TGFA, VEPH1

Column: NIHMS2129409-supplement-2.xlsx-shared_DEGs_siSOD2_siSIRT3-Genes_downregulated_in_2D
Genes (526): AAAS, AATF, ABCB10, ABCC4, ABI2, ACSL1, ACTB, ACTR1A, ADAM19, ADAMTS1, ADAMTS6, ADARB1, ADGRL3, AEN, AFF4, AGPS, AK4, AKAP12, ALDH1B1, ALG10B, ALG3, ANAPC13, ANKRD18A, ANTXR2, AP1M1, AP3D1, AP4S1, APCDD1L, ARAF, AREG, ARHGAP19, ARHGAP22, ARHGAP35, ARHGEF39, ARL4C, ARL6IP6, ARPC2, ARSJ, ASB7, ASCC2, ASXL2, ATP6V1H, ATXN1L, B3GALT5, B4GALT6, BAIAP2L2, BASP1, BCL2L1, BCL2L12, BCL7A, BCS1L, BEND3, BICD1, BMAL2, BMP4, BPTF, BRD3OS, BSG, BTBD2, BTG2, C11orf24, C1orf198, C5orf24, C6orf120, CACNA2D1, CACTIN, CAND1, CAND2, CANX, CAPRIN1, CAPZB, CARD10, CASKIN2, CCDC43, CCDC9B, CCND1, CCNJL, CD109, CD44, CD59, CDC25A, CDC42EP1, CDC50A, CDC6, CDCA7, CDH4, CENPP, CHAF1B, CHAMP1, CHPF, CHRAC1, CHUK, CKAP2, CLSPN, CNIH3, COL8A1, COTL1, CPD, CPED1, CSK, CTPS2, DAB2, DAP, DARS2, DBN1, DCBLD2, DCLRE1B, DLX1, DMWD, DNM2, DNMBP, DONSON, DPF2, DPP9, DPYSL2, DROSHA, DSP, DTL, DUSP18, DUSP3, DUSP7, ECE1, EFNB2, EIF3B, EIF4E, EIF4G2, EIF6, ELK3, ELOA, EMB, EME1, ENAH, ENG, ENO2, ERGIC1, ERLIN1, ETV1, ETV4, EVA1C, EXT1, F2R, F8A1, FAF2, FAM168B, FAM222A, FANCF, FBLIM1, FBXO33, FEN1, FERMT1, FHL3, FITM2, FMR1, FNBP1L, FNIP2, FOSL1, FOXD1, FOXK2, FRMD4A, FSAF1, FSTL1, FUCA2, GAB1, GALE, GALNT10, GFPT1, GINM1, GINS2, GINS3, GNA12, GNPDA1, GOLGA7, GPAT3, GPR176, GPR180, GPRIN1, GRK5, GSK3A, GTPBP6, H3C10, HCN2, HDAC3, HECTD3, HIP1, HMGA2, HOXB2, HPCAL1, HR, HSPE1, ICE1, ICMT, IER5, IFNAR1, IL17RD, INPP5F, IPO8, IQANK1, IQSEC1, ITGA6, ITGB5, JMJD8, KCNJ2, KDELR2, KHSRP, KIAA1549L, KIF13A, KIF26B, KIF5C, KIFBP, KLHL21, KLHL29, KRAS, L3MBTL4, LARP4B, LASP1, LCTL, LDHB, LHFPL6, LIF, LMAN2L, LMLN, LMNB1, LOXL1, LRATD2, LRRC20, LRRC8C, LRRN4, LSG1, LSM14B, LTBP2, LYRM7, LZTS3, MACF1, MAML1, MAN1A2, MANSC1, MAP2, MAP4K2, MAPK1, MARCKSL1, MBNL3, MCAM, MCM10, MCM2, MCM4, MCM5, MCM7, MDC1, MED29, MEST, MEX3C, MGAT5, MGLL, MICALL1, MINDY3, MLPH, MLXIP, MMACHC, MMD, MMP2, MMS22L, MPP2, MPP3, MRPL4, MRPS17, MSI1, MSRB3, MT2A, MTHFD1L, MTMR1, MVB12B, MYADM, MYBL2, MYCN, MYEOV, MYO19, N4BP1, NCK2, NCOR2, NEMP1, NETO2, NFATC1, NFATC2IP, NFIA, NFIC, NFKB1, NLN, NOG, NOLC1, NONO, NR1H2, NRM, NTNG1, NUDT19, NUFIP2, NXT2, OAT, OPA3, OSBP, OSBPL10, PAQR4, PARG, PARN, PAX8, PCDHGB5, PCGF2, PCNA, PDE7A, PDLIM7, PGD, PGK1, PHACTR4, PHF13, PHF20, PI4KB, PIAS2, PID1, PIK3AP1, PIK3CG, PIP5K1C, PKD2, PKIA, PKN3, PKP4, PLAGL2, PLD5, PLPP2, PLPP6, PMEPA1, POGK, POLB, POM121C, PPIB, PPIL2, PPP1CC, PPP1R18, PPP2CB, PPP6R1, PRDM11, PRDM2, PREX1, PRKAR2B, PRKCA, PRKX, PRNP, PROSER1, PRR7, PSMC3IP, PSMD3, PTMA, PTP4A2, PTPN9, PTTG1IP, PUS1, PXN, R3HDM1, RAB11FIP5, RAB29, RAB35, RAB38, RAB3GAP2, RAB5C, RAB8A, RAD23B, RAE1, RAF1, RASA3, RBPJ, RBSN, RCAN3, RCOR1, REV3L, RIMS1, RIN2, RIN3, RMI2, RNF25, RNF34, RNF39, RNPS1, ROCK2, RPAP1, RPRD1B, RRAGC, RSF1, RTF2, RUBCN, RUNX1, RUSF1, S1PR1, SACK1D, SAMD15, SAR1A, SCARF2, SDC1, SEC23IP, SEC61A1, SELENOI, SERTAD3, SERTAD4, SF3B4, SFT2D2, SFXN1, SGK1, SH3PXD2B, SH3TC2, SIRPA, SLC20A1, SLC25A1, SLC25A12, SLC25A25, SLC25A30, SLC25A43, SLC25A44, SLC29A1, SLC35A4, SLC35F3, SLC38A7, SLC39A10, SLC43A3, SLC8A1, SLC9A6, SLF2, SMG9, SMPD4, SNX19, SNX30, SOD2, SOX9, SPATA13, SPG21, SPOPL, SPPL2A, SPRED2, SPRY4, SRGAP1, SS18, STEAP3, STK4, STX1A, SYT13, TAF6, TBC1D24, TBC1D2B, TBX3, TCERG1, TCF20, TCTN2, TECPR2, TERF2, TEX2, TGFB1I1, TGFBI, TGM2, TGOLN2, THSD4, TIPE1, TLCD3A, TMED8, TMEM158, TMEM184B, TMEM200A, TMEM201, TMEM214, TMEM245, TMEM248, TMEM63A, TNFAIP3, TNPO2, TOR1A, TOR1B, TP53, TP53BP2, TP73, TPM4, TRAK2, TRIB2, TRIM25, TRIM35, TRIM44, TRNP1, TSPAN12, TTC7B, TTF2, TTPAL, TUBA1C, TUG1, TWF1, TXLNA, TXNDC5, TYMS, UBAP2, UBASH3B, UBE2G2, UBIAD1, UBR7, UHRF1, UNG, UPF1, UPK1B, USP22, UVSSA, VIM, VPS18, WASHC3, WBP11, WBP1L, WDR81, WNT10B, WWTR1, XDH, XYLB, YLPM1, YWHAB, YWHAQ, ZBTB10, ZCCHC24, ZDHHC7, ZFP64, ZIC2, ZNF365, ZNF664, ZNF691, ZNF710, ZNF853, ZWILCH

Column: NIHMS2129409-supplement-2.xlsx-shared_DEGs_siSOD2_siSIRT3-Unnamed_1
Genes (11): CALU, CSNK1G2, DHX33, DYNLL2, ELF4, FN3KRP, FOXO3, MPRIP, PREP, SACM1L, TRAM2

Column: NIHMS2129409-supplement-2.xlsx-shared_DEGs_siSOD2_siSIRT3-Unnamed_2
Genes (55): ABL1, AIF1L, ANP32B, ATP6V1B2, CALM3, CHST10, CTBP2, DDX31, DPH2, DTNB, EPB41, EPHA2, FAR2, FBXO34, GCH1, GGNBP2, GMCL1, GNA13, GNAI2, GOLIM4, GPHRB, KCTD10, KPNB1, LATS1, LRCH3, LRFN4, MAP3K3, METTL16, MGAT4B, MYO1D, NACC1, NAP1L5, NDUFS3, NSUN2, PITPNA, PITPNC1, PPP2R1B, RAD54L2, RANBP10, RASL10B, SIRT3, SLC12A2, SMARCD1, SPPL3, STK35, STRADB, SUCO, SYDE1, TMEM164, TUT4, TWSG1, VAMP7, YTHDF1, ZNF395, ZNF488

Column: NIHMS2129409-supplement-2.xlsx-shared_DEGs_siSOD2_siSIRT3-Genes_upregulated_in_2D
Genes (318): ABHD4, ACADM, ACBD5, ACTR6, ACVR2B, ADGRG6, ADI1, ADIPOR1, ADM, AJUBA, AKAP9, ALDH3A2, ALG6, ALS2, ANKRD13C, ANKRD22, ANKRD33B, ANKRD46, ANP32E, ARL6IP1, ARL6IP5, ARRDC3, ATF4, ATP10D, ATP11B, ATP13A3, ATP6V1A, ATP8B1, AUH, B3GALNT2, B4GALT3, B4GALT5, BCL2L11, BCL2L13, BDNF, BIRC3, BLTP3B, BPNT1, BRWD1, BRWD3, BTN2A1, CA2, CACUL1, CARNMT1, CCBE1, CCDC186, CD55, CDK15, CDKN1B, CEBPD, CEMIP2, CLDN12, CNEP1R1, CNOT8, COQ10B, COQ5, CTDSP2, CTH, CUTA, CYRIA, DBI, DCAF12, DCAF6, DCP1A, DCP2, DDX60, DDX60L, DENND6A, DERA, DIP2B, DNAJB4, DNAJB9, DNAJC6, DRAM1, DUSP10, EBP, EDEM1, EDEM3, EDN2, EFNA1, EIF2S2, ELOVL5, ENPP5, EPB41, EPHA4, ERMARD, ERP27, EVA1A, EXPH5, F11R, F3, FAM135A, FAT4, FECH, FIGN, FKBP14, FRS2, GBP1, GBP2, GBP3, GFM2, GPX4, GPX8, GSR, H2AC25, H2BC5, HACD2, HIBADH, HIPK3, HMGCR, HMGCS1, HPS5, HYCC2, IDI1, IGF2BP3, IKZF2, IL6, INSIG1, IRF1, JADE2, JDP2, KALRN, KBTBD3, KCNK1, KCTD20, KDM5A, KIAA1328, KIF3A, KLHL28, KPNA5, LACTB, LCOR, LIMCH1, LRRC1, LTB, MAPK8, MFAP1, MFF, MGAT4A, MINDY2, MORC3, MORF4L1, MOSPD2, MPZL3, MRPL33, MRPL34, MSMO1, MTF2, MTM1, MTUS1, MYL6, MYO9A, NANOS1, NAT1, NBEAL1, NCOA3, NDUFA12, NDUFA2, NDUFB5, NECAP1, NEDD8, NFE2L2, NFKBIA, NINJ1, NMI, NR3C1, NRBP1, NUAK2, NUDT12, OGFRL1, OMA1, OSBPL11, OSTM1, P2RY6, PARD6B, PARP14, PDHB, PDIK1L, PEX13, PEX19, PGM2, PHETA1, PIM1, PIM3, PIP5K1A, PJA2, PKP2, PLAC8, PLEKHA2, PLEKHA3, PLEKHA8, PLK2, POGLUT3, PORCN, PPIP5K2, PPM1H, PPP1R15B, PPP1R3B, PPP2R1B, PPT2, PRDX6, PRELID2, PSD3, PSKH1, PSMB2, PSMD4, PSPC1, RAB11FIP1, RALGPS2, RASA2, RBFOX2, RBM11, RBMS1, RFX3, RHPN2, RIC1, RIGI, RIT1, RMND5A, RNF141, RNF185, RNF41, RYK, S100PBP, SAMD8, SAMD9L, SC5D, SCAND1, SCML1, SCYL3, SECISBP2L, SELENOK, SERF2, SH2D4A, SHPRH, SLC17A5, SLC22A5, SLC30A7, SLC35A1, SLC35B3, SLC35D1, SLC39A9, SLC40A1, SLC9A2, SMIM13, SNIP1, SOCS5, SOWAHC, SP6, SPAG7, SPAG9, SPART, SPTSSB, SQLE, SQSTM1, SS18L1, ST3GAL4, STAT1, STK38L, STRADB, SYNGR2, TANK, TAP1, TAX1BP1, TBC1D22B, TBCEL, TBPL1, TDG, TET2, THOC2, TM2D3, TM4SF1, TMCC1, TMED4, TMEM106B, TMEM141, TMEM144, TMEM170B, TMF1, TNKS2, TOR1AIP2, TRAF4, TRIM16, TRIM23, TRIM37, TRIM6, TTC39B, TUBE1, TUFT1, TXNIP, UBAC2, UBE2D1, UBE3B, UBN2, UBR2, UGCG, UNKL, USP47, UTRN, VPS26C, WASHC4, WEE1, XRN1, ZBTB41, ZBTB5, ZDBF2, ZFP37, ZMYM1, ZMYM2, ZNF165, ZNF286A, ZNF292, ZNF436, ZNF597, ZNF862, ZNF91, ZNRF2, ZSCAN31

Column: NIHMS2129409-supplement-2.xlsx-shared_DEGs_siSOD2_siSIRT3-Unnamed_5
Genes (5): FHIP2A, MPZL2, NCEH1, NHLRC3, TSPAN2

Column: NIHMS2129409-supplement-2.xlsx-shared_DEGs_siSOD2_siSIRT3-Unnamed_6
Genes (6): AHNAK2, AMMECR1, AVL9, DUSP4, MEST, SEMA3A

Column: NIHMS2129409-supplement-2.xlsx-shared_DEGs_siSOD2_siSIRT3-Genes_downregulated_in_3D
Genes (369): A4GALT, AAAS, AASDHPPT, ABI2, ABT1, ACP6, AGFG2, AGPS, ALG10B, ALG3, ALPK3, ANAPC13, ANK1, ANKRD13A, ANTXR2, AP4S1, APOBEC3C, APOBEC3G, AQP3, ARHGEF3, ARPC2, ASB7, ATF2, ATP6V1H, AVPR2, BAG4, BCL2L12, BCL3, BCL7A, BET1, BID, BIK, BSG, BTBD2, BTG2, C1R, C5orf24, C6orf120, CACNA2D1, CALHM2, CALHM3, CALU, CAND1, CANX, CAPZB, CASKIN2, CCDC28A, CCS, CD109, CDC42SE2, CDK2, CES2, CHD4, CHPF, CHUK, CKAP2, CLCF1, CLIP3, CLK1, COLQ, CPPED1, CPT2, CRABP2, CRACDL, CRLS1, CTF1, CXCL8, CYB561A3, DAAM1, DAB2, DBF4, DCBLD2, DHRS3, DISC1, DNASE1L1, DOK7, DPF2, DPYSL2, DTL, DUSP2, DUSP7, DYM, ECE1, EEF1A2, EFNB1, EHF, EIF4G2, ELF1, ENPP4, EPHX4, EPS8, ERCC5, ERGIC1, ERICH5, EXT1, EXTL2, F8A1, F8A2, FAM131B, FAM20C, FAM229A, FCGRT, FCHO2, FCRLB, FEN1, FGFR3, FITM2, FNIP2, FOXO1, FST, FSTL1, FTL, FZD2, GALE, GHDC, GIMAP2, GM2A, GMFB, GNPDA1, GOLGA7, H1-0, H3C10, HDAC3, HJURP, HLA-DMA, HPCAL1, HSP90B1, HSPE1, HTATIP2, ICMT, ID1, ID2, ID3, ID4, IER3, IER5, IFNAR1, IGFBP6, IKBKE, INPP5D, IP6K2, ITGB2, JAK1, JMJD8, JUNB, KCNK6, KDM3A, KIF11, KLK7, LASP1, LDAF1, LDHB, LFNG, LGALS7B, LGMN, LHFPL2, LITAF, LMAN2L, LMLN, LMNB1, LMO4, LRATD2, LRRC61, LRRCC1, LSG1, LSM3, LURAP1L, LY6D, LYNX1, MANSC1, MAP4K2, MARCKSL1, MCM2, MCM5, MED16, MED21, MED28, MEST, MIMS2, MMD, MMP13, MMP2, MPRIP, MRC2, MRPL4, MSRB1, MT1E, MT1F, MT2A, MXD4, MYBL2, NAB1, NCOA4, NFKB1, NFKBIA, NFYB, NLN, NLRP7, NONO, NR1H2, NUDT19, NUPR1, OAT, OSBPL5, OSER1, OVOL1, PADI3, PANX2, PAQR8, PBX1, PCGF2, PCNA, PEX10, PGCKA1, PGD, PGK1, PHF13, PHF20, PHGDH, PHLPP1, PI4KB, PIK3C3, PKD2, PLA2G7, PLAGL2, PLCB2, PLPP2, PLSCR4, PNRC1, POLD1, PPIB, PPP1CC, PPP2CB, PPP6R1, PRDM1, PREX1, PRKX, PROCR, PRP4K, PRR29, PRSS16, PRSS33, PTMA, PTMS, PTTG1IP, PYGB, QPCT, RAB35, RAB38, RAB3GAP1, RAD23B, RAD51B, RAD9A, RAE1, RAPGEF3, RASL11A, RCAN3, RCBTB2, RDH10, RETREG2, RGCC, RIN2, RIN3, RNASEL, RNF34, RORC, RPF1, RRAGC, RSF1, RTF2, RUSF1, S100A6, SACK1D, SACM1L, SCARF2, SDCBP, SEC23IP, SEC61A1, SELENON, SERPINA5, SERPING1, SERTAD3, SERTAD4, SFXN1, SHF, SHKBP1, SLC12A3, SLC25A43, SLC28A1, SLC29A3, SLC35A4, SLC37A2, SLC47A2, SLC4A11, SLC7A5, SLC9A6, SMAD6, SMAD9, SMC2, SMIM14, SMPD4, SNAI1, SNRPB, SOD2, SPATA20, SPC25, SPCS3, SPECC1, SPG21, SPOPL, SRP9, SRRM3, SRSF3, SS18, SSH3, SSRP1, ST13, STAC3, STEAP3, STRIP2, SV2A, TACSTD2, TAF8, TBC1D10C, TBC1D22A, TCF25, TCTN2, TFEB, TGFB1I1, TGFBI, TGOLN2, THRA, TIMP1, TIPRL, TLE1, TMEM154, TMEM184B, TMEM216, TMEM245, TMEM248, TMEM92, TNC, TOR1A, TP53, TP53BP2, TPBG, TSC22D3, TWF1, TXNDC5, UBR7, UNC13D, UNG, VGLL4, VNN1, VNN2, VTCN1, WASHC3, WBP11, WBP1L, WDR45, WDR86, WFDC2, YWHAQ, ZHX2, ZNF365, ZNF503, ZNF548, ZNF664, ZSWIM1

Column: NIHMS2129409-supplement-2.xlsx-shared_DEGs_siSOD2_siSIRT3-Unnamed_10
Genes (23): ANP32B, BTN3A2, CALM3, CCDC80, CMTM7, DGKZ, EPB41, FBXO34, GGNBP2, GNAI2, HLA-F, METTL16, NAP1L5, NDUFS3, PER2, RTKN2, SIRT3, SPPL3, STRADB, TMEM130, TMEM71, VAMP7, ZNF395

Column: NIHMS2129409-supplement-2.xlsx-shared_DEGs_siSOD2_siSIRT3-Genes_upregulated_in_3D
Genes (205): ABCA2, ABCC5, ACO2, ADGRB2, AGTPBP1, ANKRD22, ANKRD40, AP1S3, AP2B1, ATP6V1A, B3GALNT2, B3GAT3, B4GALT4, BAK1, BCAT2, BLTP3B, BPNT2, BRWD1, C1QTNF6, C5orf15, CAB39L, CBFA2T2, CBX6, CCBE1, CCDC50, CCDC88C, CD274, CDC14A, CEMIP2, CEP250, CLCN5, CLIP1, CLN8, CMTM4, CNKSR3, COA7, COBL, COL18A1, COL4A1, COPS7A, CPT1A, CRIM1, CYB5R1, DCAF10, DCAKD, DDAH1, DDHD1, DDHD2, DDX60L, DOP1B, DZIP3, EDN2, EFEMP1, ENC1, ESRP2, EXOC6B, EXPH5, F11R, F3, FAM20B, FAM219B, FASN, FGD4, FIGN, FRAS1, FSTL3, GBP1, GDE1, GDI1, GIGYF2, GOLGA3, GRB14, GSR, GTPBP4, GUCY1A1, HABP4, HBEGF, HES4, HSPB8, HYCC2, JRK, KCNC3, KCNH7, KHNYN, KLC1, KLHL36, LACTB, LAMB1, LAMC1, LIPH, LRRFIP2, LRRK1, LSS, LYPD3, LYPD6, MAMLD1, MAP1B, MAP3K14, MARVELD2, MCRIP1, MTAP, MYO5B, MYORG, NABP1, NADK, NAV3, NBPF15, NECTIN2, NFE2L1, NID1, NRCAM, ODC1, OPRL1, OSTM1, OTUD3, P2RY6, P3H2, PABPC4, PDE4DIP, PEG10, PFKP, PHETA1, PLCXD2, PLEKHG6, PLXNA3, PMS2, POFUT1, POGLUT3, POMGNT1, PPFIBP2, PPM1H, PPME1, PPT2, PRMT7, PRSS27, PSKH1, PTPDC1, RAD54L2, RALBP1, RASEF, RFK, RHOBTB2, RMDN3, RNH1, RPS6KA2, RRS1, RUFY2, SBK3, SCML1, SERPINE1, SKP2, SLC17A5, SLC20A2, SLC22A5, SLC29A2, SLC35G2, SLC37A1, SLC39A2, SLC40A1, SLC41A1, SLC5A6, SLC7A6, SLC9A2, SMIM13, SNX8, SPAG9, SPINT1, SPTBN2, SPTSSB, SRD5A1, STRADB, TAF15, TAGLN, TAP1, TGFB2, TINAGL1, TLE3, TMBIM1, TMCC1, TMED4, TMEM106A, TMEM144, TMEM184A, TMEM64, TNFRSF10D, TPM1, TRAF5, TRIM58, TTC19, TUFT1, USP31, USP37, VPS26C, VWA1, WDR45B, WDR5, WEE1, WNK3, WWC2, YARS1, ZKSCAN1, ZNF165, ZNF347, ZNF462, ZNHIT6

Column: NIHMS2129409-supplement-2.xlsx-shared_DEGs_siSOD2_siSIRT3-Unnamed_13
Genes (9): ABCG2, BTBD3, LIMCH1, NCEH1, P2RY2, PDP2, RHOV, SGPL1, SPTBN1

Column: NIHMS2129409-supplement-2.xlsx-shared_DEGs_siSOD2_siSIRT3-Unnamed_14
Genes (17): ALDH3B2, ALG12, ATP2B1, COL12A1, DUSP4, DUSP5, ITGB6, MATCAP2, MGAT5B, MPZL2, MYO1E, RAB15, SEC24A, SLC39A10, SMOX, TGFA, VEPH1

Column: NIHMS2129409-supplement-3.xlsx-siSOD2_3D_Metabolism-Molecules
Genes (38): AASDHPPT, ACO2, ACOT7, ACP6, ACSL1, ALDOC, ALG3, B3GAT3, BCAT2, CYC1, CYP1A1, DCAKD, ENTPD7, FARSB, FASN, GALE, GLRX, GLS, GNPDA1, GSR, IP6K2, LDHB, LSS, MTAP, MTHFD2, OAT, ODC1, PADI3, PGD, PHGDH, PTGIS, RFK, SMPD4, SOD2, SPTSSB, SRD5A1, TYMS, UAP1

Column: NIHMS2129409-supplement-4.xlsx-siSIRT3_2D_Reactome-Molecules
Genes (43): ABL1, ATP6V1B2, COPS8, CSNK1G2, CTBP2, DUSP4, DYNLL2, EIF3B, EPB41, EPHA2, FAR2, FOXO3, GCH1, GNA13, GNAI2, HMGA2, ITGB8, JAG1, KPNB1, LRFN4, LYRM7, MAP3K3, NDUFS3, NOG, NSMAF, PDGFB, PITPNA, PPP2R1B, RANBP10, SACM1L, SCARB1, SEMA3A, SERPINB2, SIRT3, SLC12A2, SMARCD1, SRF, ST3GAL4, STK35, STRADB, TUT4, VAMP7, WWTR1

Column: NIHMS2129409-supplement-4.xlsx-siSIRT3_3D_Reactome-Molecules
Genes (30): ABCG2, ALG12, ATP2B1, BTN3A2, COL12A1, CRISPLD2, DGKZ, DUSP4, EPB41, FOXC1, GNAI2, HLA-F, ITGB6, KCNIP3, MTMR14, NCEH1, NDUFS3, P2RY2, PDP2, PER2, PSMB9, RAB15, SIRT3, SLC39A10, SMOX, SPTBN1, STRADB, TGFA, TGFB1, VAMP7

Column: NIHMS2129409-supplement-4.xlsx-2D_3D_TFEA_shared-TFEA_for_siSIRT3
Genes (18): CDH4, DPPA3, ELF5, FOXQ1, MIER1, NR0B1, NR1H4, NR2E3, PIAS4, PRDM5, RLF, RPA1, TSHZ1, ZNF501, ZNF532, ZNF584, ZNF622, ZSCAN18
